Source: Rummagene, which extracts columns of genes from supplementary tables. Genes are given as human symbols even where the study used another organism, and not in the table's order.

Genes (72): SPATA18 IRF5 PTGES BAG3 CDKN1A JAG2 CXCL8 TSPAN1 HMOX1 CRYAB ZNF385A SESN2 TNFSF10 ADIRF NSG1 ZMAT3 PLA2G4C SPHK1 ALS2CL HSPA6 TRPV4 PTPRU FGFR3 VDR PHLDA3 MMP14 RRAD TRAF1 SFN HEG1 SGK1 CD82 LRP1 RNF144B GDF15 DNAJB4 SERPINF1 WNT9A GADD45A NGFR CTSH TMEM117 ZFAND2A RGS16 IRF6 DNAJB1 THBS1 ICAM1 PIK3IP1 S100A2 IFI16 SPEG TBC1D2 C3 MDM2 OSGIN1 CTSV CAMK2B INKA1 HSPA1B GPNMB TP53I3 BTG2 INKA2 ADGRG1 GM2A TP73 UNC5B ITGAM GRHL3 TP53INP1 ATF3
Column: media-2.xlsx-Sheet1-Table_S2_List_of_genes_depicted_in_the_heatmap_in_Fig_2_C_in_the_same_order_as_it_appears_on_the_heatmap
Caption: Hermeking et al., 1997; El-Deiry et al., 1993. See also Materials and Methods and **Supplementary Table 2**

Paper: PMC10153254
